Source: Rummagene, which extracts columns of genes from supplementary tables. Genes are given as human symbols even where the study used another organism, and not in the table's order.

Genes (312): TTC39A, COL15A1, PRSS21, AFAP1L1, NEXN, VPREB1, SCAND3, PGLYRP2, TLR3, PCDHGA5, TERT, CCDC62, DRICH1, CCDC163, CBR3, LPAR4, RPL9, AKAP6, PDE3A, HERC5, ZNF684, CCL2, LEKR1, AGBL2, IFI27, TACR3, IFIT5, OASL, AOC1, PRRG1, ERG, PLA2G4C, RPRML, TENM1, NOMO3, TBC1D3, RAD9B, PGAM2, KCNA1, POU5F2, SOX7, PNMA8B, VANGL2, NT5C3A, RHBDF1, LRRCC1, ZNF107, OAS1, TNFSF10, DRC5, TNFAIP6, FAM187A, DZIP1L, DOK6, SPP1, KLF14, IFI44, TMEM40, LOXHD1, RPL34, SLC16A7, SIGLEC1, TMC2, OAS3, MT2A, ITGA8, NXF3, ARHGEF25, HP, GARNL3, GATD3, NEBL, PLSCR1, LPL, SFRP5, RGS16, PLSCR2, LOC112267968, SYBU, FAM110C, ICA1L, EPB41L4B, RPL36A, COLEC12, KNL1, POU2F3, CDCA7, CXCL10, SIGLEC12, GRIK5, DDX60L, HEY1, MAST1, MCM10, MMP8, LIPH, CCNE2, GCAT, BAMBI, MOCS1, POC1B-GALNT4, KLHL41, PNMA8A, PDE7B, CLDN12, NKAIN2, EVPL, DDX60, FBLIM1, DRD3, GRIP1, KIF24, FEZF2, RSPH4A, NEFL, RNF43, CDC25A, SAMD4A, IFIT2, CHRFAM7A, ATP2B3, CHST6, IFITM3, ANKRD9, SHISA3, EXOC3L1, KNDC1, ZNF683, STAC, COL1A2, C1QA, ADARB2, PLS3, CBLN2, RIPOR3, PRODH, CCDC194, ZDHHC11B, BCAM, SLC41A2, KLC3, SHC3, RAG1, C1QC, NEUROD4, GRIP2, ISG15, MROH7, MARCO, HPN, MMP23B, GDF7, DPP10, SHD, PCDHA4, CA6, TBC1D3G, SAPCD1, RSAD2, PADI6, PMFBP1, KIF4A, KCNMA1, RSPH9, PFDN4, CNNM1, LBX2, TMEM151A, CDKL1, MYH11, REELD1, CD80, A3GALT2, DHX58, IGDCC4, LRRN2, GLDC, CIBAR1, TMSB15B, CUZD1, PRR36, TMEM51, HOXA9, EIF2AK2, TMC4, OAS2, EDA, HTRA3, CCL25, AANAT, TACSTD2, MSR1, SNX32, TBC1D8B, CMPK2, RNF150, APOBEC3B, BMP6, CYP46A1, ATP1A3, MIXL1, ANKRD53, CEMP1, CD163L1, ANGPTL6, GSTA4, LRRC36, GLB1L2, C1QB, RHCE, HOXA7, CLXN, PRG4, PPP1R13L, TGFBR3L, SLC30A3, GPR26, GRM7, CD177, FOLR3, NACAD, IFIT1, TFEC, DGKI, TAC3, MAGED4, SYN3, SPOCK3, TNNT1, CCL8, MANSC4, SH3PXD2B, DCN, BICDL2, PPARG, MRGPRE, TFCP2L1, MARVELD2, PARD3B, SYCE1, KCNJ8, DLC1, TEAD1, IFIH1, PLA2G2D, ANGPT1, TNS2, AGRN, COL4A4, MX1, LPIN3, MSLN, ATP2A1, UNC13B, TLCD1, CD200R1L, ARHGAP23, TRIM6, ANO5, SEZ6L2, EFNA5, GPER1, MEX3A, IFIT3, IFI44L, USP18, TNS4, RECQL4, BFSP1, GSTM5, EME1, PSMB11, TRIP10, CYP4F22, LAMP3, PLG, SUCNR1, C4BPA, PLLP, CCDC171, SAXO2, LRP11, RGS13, SERPINE1, FSIP2, TNNI3, BICC1, IFI6, GNAI1, HERC6, BMAL2, EEF1B2, SPTSSB, PTPRG, ABCA6, INSL3, FHAD1, NAALAD2, EPHB3, RPL11, HMMR, CBX2, CCNA1, CD1B, TMEM255B, SPATA1, NDST3, FRMD3, TDRP, PTP4A1, ASPM, LGALS9B
Column: 41398_2024_2959_MOESM5_ESM.xlsx-MDDvsHR-List_of_313_DEGs_in_MDD_vs_HR_FC_1_2_p-value_0_05

Genes (461): FAAH, MX2, TNFAIP6, ABCG2, ANKRD31, TNNT1, HTR2B, USP18, PPARG, IFIT5, ABCA13, TTYH1, HERC5, COLEC12, KLHL33, RYR1, HPCA, KIF4A, FAM174B, TACR3, RSAD2, NHS, RIBC1, MOCS1, NEK5, STARD13, LRRIQ3, VSTM2B, EPB41L1, ADM, RBFOX2, CCL2, LAMA2, CFAP54, LMOD1, PPP2R2C, RIGI, AGBL2, BRINP2, MAPK4, EDA, IRF7, DPYSL4, RPS4Y2, KLF14, PFDN4, NAALAD2, XAF1, SPRED3, CHRNB2, DLGAP3, HPN, MAGI1, NET1, ZRANB3, ADGRL3, KIF24, ZNF714, GPC3, ATP1A3, ARMCX2, MMEL1, PGLYRP2, SDS, TUSC3, MAP2, EPHA5, NTNG2, RTN4RL2, SOBP, FOLR3, TP63, CBR3, KRT2, CSPG5, LGALS4, TMEM132A, BCAM, DIRAS1, MMP8, EPHA7, PLS3, DSCAML1, KIAA1958, FOXH1, RIMS4, SULT1A4, TREML4, CASQ1, AXL, BMP8A, PSD, EEF1A2, SOX2, HCAR2, KLC3, TMEM255B, SLC17A7, SLCO1C1, PLPP3, ADAMDEC1, PRSS57, NR4A1, PDE8B, GABRR2, ATP8B4, FHAD1, ITGA8, CRABP2, ZNF667, SCO2, AGRN, PTPN13, SLC16A11, HERC6, STXBP4, C1QB, SHC3, CNN3, TGFBR3L, HOMER1, SAMD13, SPATS2L, TNNI3, CEACAM8, TACSTD2, GALNT16, TTC9B, FEZF2, TCN2, RNASE1, C18orf54, KIAA0825, TULP2, DNAAF3, PTPN20, OSCP1, CHIT1, GRM6, SERPINE2, RAG1, KCNJ2, HORMAD1, CAMSAP3, FNDC5, ADGRG6, INTU, OAS2, MGAM2, HELZ2, KIF5A, SARDH, ALPK3, BSN, TXNDC5, KHDRBS3, DEFA4, PDZD7, BBS7, SUSD4, CELF3, KIF7, SDC2, OR6N1, ELANE, CD80, DCN, MXRA8, GRIN3B, SYBU, VEGFC, GYPE, BMP6, TEDC2, SLC22A17, EVPL, CRHBP, NT5C3A, FGF17, MEIOC, FTCD, BFSP1, LRP5, ELFN2, CDK5R2, FFAR3, KCNAB1, LAMP3, SLC12A1, SMAD1, FBLN2, IFIH1, BRCA2, GAD1, RASSF6, INSYN2A, LPL, CFAP45, FBXL16, PARP9, CAMK2A, ACTC1, E2F7, MX1, MEDAG, GRIP1, B4GALT6, DCLK1, ARHGAP39, BRINP1, POLN, PRICKLE1, CRISP3, IFI6, TAGLN3, TLR5, VWA3B, CMPK2, FBXO16, AOC1, CIMAP1B, NEXN, TRIM6, LRRC70, RGPD3, CATSPERT, SGPP2, EIF2AK2, DLGAP1, SEMG1, GRM7, PDZK1IP1, LOC400499, SDC1, SRGAP1, MAP3K7CL, CBLN2, HCAR3, PRRG4, ACTG2, DDX60, CAV2, XCL1, LTF, GRIN1, CRHR1, LCN2, TNR, CD248, SMARCA1, NHERF2, ABCA6, NRXN2, SHISA8, ENC1, IFIT3, MAD1L1, DOCK4, IFIT2, RGS4, NSUN7, GRIA1, DNAH17, TFAP2A, GLRB, POTEI, WASF1, ADCY2, CFAP46, APBA1, NPR1, APOBEC3A, TSPO2, SAMD9, C9orf152, TESC, PRRT1, TNFSF10, HOXA5, SFN, RAB23, TBC1D3, LOC112267968, TFCP2L1, RALYL, FPGT-TNNI3K, SV2A, SEZ6L2, MAGI2, NRCAM, MAPT, PRH1, IL1RN, TUBB3, ITGA9, NALF1, CASP5, POTEM, KNL1, IL18RAP, SMIM10, DDX60L, SAMD9L, GGH, RASD2, TUBB8B, TMEM119, KCNQ2, MTMR8, SYN3, MYO1A, NPTX1, COCH, SOX8, BUB1B, TTLL10, GLRA2, DBNDD1, FILIP1L, FAIM2, STXBP1, STAC2, HPDL, ERBB4, PTPRF, IGSF21, C5orf34, PPM1E, PLSCR1, RGS11, ANK2, RFX8, KIF9, RSPH9, GCAT, LRRC36, GLDC, IFI44L, DMRTC1, EFNB2, RNF43, GPM6A, LGALSL, NTRK3, STMN2, KNDC1, CYP26B1, GRIA3, KCNJ10, ISG15, RNASE2, DZIP1L, DPF3, ZNF835, ZBP1, SIGLEC1, PRG4, SPAG8, MYH11, GRIP2, HOXA7, RASL10B, CRB3, DCAF4L1, TUT1, GRIA2, HTRA3, LCA5, KCNC1, ZFP2, C1QTNF4, CC2D2A, FHOD3, PRSS50, SLC7A8, AIM2, ATP1B1, TMC4, TRIM22, MZB1, RHD, PROM2, AFDN, RAPGEF5, GPR176, ADGRA3, MIXL1, CACNA1E, GABRD, XRRA1, INAVA, NLGN2, OAS3, BAMBI, IFI44, FIBCD1, SCN4B, PTH2R, C1QC, NOXRED1, FRMD3, ARHGAP23, SYP, MT2A, TBC1D3H, SLC1A2, GSTA1, GSTA4, BHLHE22, ASIC2, MESP2, DNAH11, TSPAN7, STEAP4, IGSF9B, PKP3, CTTNBP2, EIF5AL1, ABCC8, TJP1, STRBP, NUGGC, MACROD2, PLEKHH2, GABRA3, SCUBE2, CCK, P3H2, KIAA0319, TXNRD3, ABCC11, PAQR5, FGFR4, SLC5A10, APOBEC3B, DEGS2, DLL3, TP53TG3D, ZNF563, PFN2, ASPM, RBM24, SPATA1, RGS13, C4BPA, STXBP6, ELL2, NKAIN2, SLFN12, NECTIN2, CHDH, ATP2B2, ZPBP2, MFSD6L, IFIT1, NDRG4, OLFM4, ZNF107, CFAP61, MYH10, KCNMA1
Column: 41398_2024_2959_MOESM5_ESM.xlsx-MDDvsLR-List_of_461_DEGs_in_MDD_vs_LR_FC_1_2_p-value_0_05

Genes (191): TXNRD3, CTTNBP2, ZNF566, RIBC1, KCNQ2, C4orf36, OR2W3, CC2D2A, LY6G6C, ACY3, PRSS36, STXBP4, ARHGAP20, GAS2, PRKG2, COL16A1, LOXHD1, NEURL1B, ENTPD3, SUSD2, TFAP2A, TBC1D3F, LRP5, CHRD, MEDAG, SLC25A27, ZDHHC19, MYL11, PLEKHS1, H3C12, RALYL, HHIPL1, GLB1L2, ZRANB3, CABYR, SASH1, NOXRED1, CLVS1, SLC8A2, VPREB1, NTN5, H2BC11, SLC7A9, CCDC144A, PDGFC, RBPMS2, POMC, FJX1, ANK2, CCDC62, CBX2, CHSY3, KRT2, PCYT1B, CAV1, MMP1, TGM1, FBXO16, TPO, SLC22A23, PLG, MEX3A, RAI14, DIRAS1, HSPB6, CHST6, FBXO10, TTC28, CNDP1, ERG, FILIP1L, RGPD4, TBC1D3H, SUV39H2, TDRD9, ZNF20, MRGPRE, FAM110C, HECW1, DOK6, GUCY1A1, C19orf84, EBLN2, DPYSL4, ACTG2, NPRL3, OSCP1, ITGAV, CCL25, CADPS2, FBXL16, SOX11, LRRC36, USP50, GRB14, NTRK2, RNFT2, SRGAP1, WNK3, LEKR1, CATSPERH, STARD13, RHOD, DYNLT5, RYR2, SCAND3, PLIN1, AFAP1L1, FGFR4, CRHBP, ZDHHC11B, FGF9, SGSM1, NPTX1, DNAI3, TLN2, LURAP1L, DNAH14, RIPK4, NECTIN2, PLEKHN1, NOVA1, UNC13B, TBC1D3G, TTLL10, CBS, RNASE1, NKD1, DOCK1, MRAS, MYO18B, SMARCA1, HOXA5, MUC16, IQCK, GRIN3B, ZNF135, MMP21, AK7, NRCAM, ARHGEF25, ATRNL1, SERPINE2, ALPK3, TWIST2, OR11G2, GRM5, PRL, AIF1L, BCAT1, BNC2, ELAVL4, IL9R, SKIDA1, LHFPL6, SCNN1D, RNF150, ZNF683, MYOM2, EME1, ITLN1, ARID3C, PDE1A, APBA1, SCN2A, SLC6A8, H3C13, GLI3, GLP1R, CHDH, SEC14L4, VSTM2B, C8orf34, AREG, CHRFAM7A, SPHKAP, GALNT8, DGKI, SCHIP1, FOXD1, MCF2L2, SOX7, NFATC4, CELF3, MANSC4, PTH1R, KCNJ10, SLC2A10, SCN4B, CD1B, TUBB3
Column: 41398_2024_2959_MOESM5_ESM.xlsx-HRvsLR-List_of_192_DEGs_in_HR_vs_LR_FC_1_2_p-value_0_05

Genes (398): MCM10, NT5DC2, MX2, CIMAP1B, ISG15, EYA1, RDH10, HERC5, SMIM10L2B, KCNMB1, DDX60, CFAP141, TRPM4, SAXO2, OAS3, CDH26, TCL1A, PTGES3L, SELENOP, MX1, SAMD4A, LCN2, TMEM150B, LMO2, CCL3, FMN1, TSPAN4, AFAP1, IL27, OAS1, MYH11, FBLIM1, TACSTD2, CDH4, GSTA4, DPF3, OBSL1, LOC112694756, CD300E, CLMB, SOX7, RSPH9, THRB, FCGR2B, ADARB2, PCDHA4, SPESP1, SPATC1, C9orf72, THSD7A, PDE7B, EPHB3, IL31RA, ERMN, LRRC37A, TNFAIP6, SNORC, PCDH8, CATSPERE, HPN, GNAI1, IFIT3, MSR1, FAM241B, SLC16A4, FGD6, SLC16A11, GRIK5, TRNP1, RIN2, IL1RN, SEMA5A, FOLR2, MSC, PARD3B, PBLD, KIR3DL1, GCSAML, FBXO2, C1QB, CABP7, WNT10A, KLC3, CCDC194, SEMA4F, SCARF1, SERPINE1, CCDC78, ZNF107, KIF16B, DERPC, CXCL10, TNNT1, MMP24, GRIP1, H2BK1, EPHA10, BCAT1, DHX58, KIF7, CNTLN, TTC39A, CD72, MYBPC2, FZD5, PHF11, PLA2G7, OR2C3, PLXNA1, LONRF2, XPNPEP2, PTPRF, LAMP3, FRMD3, OR6K3, KIF26A, CPA5, SNX32, IFI44L, TMEM123, KANK3, TREX1, IFI44, HOXA9, NETO2, MAFB, SLC8A2, STEAP3, CLDN23, NHERF4, NEXN, ISM1, TENM4, TENM1, MIA, CCRL2, SPX, NHSL3, RUFY4, IGDCC4, PALD1, FLACC1, VPREB1, GGT5, CSH2, PKMYT1, TCN2, GRIP2, CD163L1, PMFBP1, UNC93B1, DDX60L, ANO5, P2RX7, CBR3, APOLD1, ZNF684, RSAD2, VEPH1, IFI6, SLC7A4, SLC5A10, TLN2, IFIT5, SAMD9, APOBEC3A, USP18, APC2, FBLN7, BCL2L14, IFI16, ALDH1A1, SPAG17, TMEM92, OAS2, NDST3, PLLP, PPARGC1A, AGRN, PHACTR1, BOK, WNT5B, TNFSF10, PLSCR4, ATP2A1, NPIPB11, ZNF528, ANGPT1, PROX1, LAP3, TMEM132C, PRRG1, IL24, SUCNR1, PNMA5, RTN4RL1, FAM8A1, CYP46A1, PLSCR1, SFTPB, IFT56, LGALS9B, H2BC21, CLXN, BST2, STAC3, GABRD, CPVL, SLC16A14, POMC, IL17RC, IFIT2, NEK3, KLHL41, PGBDF, IFIT1, CALML4, MARCO, SLC24A4, LRFN3, SLC35F3, PLA2G4C, PPP1R13L, XYLB, MT2A, CPNE6, NME4, FSIP1, OSM, IGSF9, SDSL, CCR9, COL15A1, CMPK2, TEX101, PLA2G4A, MMP8, PGAP1, EIF2AK2, CCDC149, KLHL14, RNF150, SAMD9L, BRCA2, IL15RA, GPD2, LRRC43, PRR5-ARHGAP8, GLB1L2, XCL1, CFAP251, STON2, TDRD9, OASL, LRRC37A2, LCA5, PARP9, ERVH48-1, BATF3, CA8, HP, KIAA1958, ASGR1, C1R, ARK2C, PRICKLE1, LRP6, SLC2A12, ERV3-1, CDKL1, EXOC3L1, STX2, SHB, CERKL, ESPNL, SCN11A, DTX1, SVIP, TRIM5, MATCAP1, SPAG8, ANKRD26, DLC1, SEC14L2, GPR26, HIBCH, CD177, TNFSF13B, APOBEC3B, DMRTC1, TNS2, ACOT11, NRCAM, WFS1, CCDC170, NET1, SLC28A2, CCDC24, IRF7, CCNA1, CD79A, HESX1, STRBP, IFI27, HERC6, MRGPRE, AGBL2, RHOBTB3, PGAM2, PMEPA1, PIK3C2A, CREG1, ZNF28, MARCHF1, DHDH, GAS2L3, TPSAB1, TYMP, ICA1L, CCL8, TM4SF19, CA6, H2AC6, LCN12, RIGI, RAB30, PIP5KL1, CXCL8, JAK2, TLR3, ZNF117, SRGAP2B, NBPF20, ENC1, GPHN, CASP5, LRRC7, PLPP2, LYVE1, IFITM3, SLC9A7, MAST1, IL3RA, FAT4, SLFN12, FLVCR2, ALDH8A1, NOMO3, MNDA, IFIH1, LOC112267968, SIGLEC1, CPNE8, PTH2R, RAG1, PLSCR2, COBLL1, GRK7, ATP8B4, CCL2, TRIM6, DZIP1L, HPSE, CEP170B, ZNF683, ZNF253, H4C8, C4BPA, TDRP, LRRC75B, SIGLEC12, PARP12, TBC1D3, DCN, MUC12, SLC2A9, RBM43, RPL9, TRIM22, ESR1, ANKRD9, KRTCAP3, STAT2, CCDC62, SPATA1, TMEM51, CDK15, EML5, KHDRBS3, RPRML, S1PR3, REELD1, CD19, FAM78B, DIXDC1, TFEC, TMC4, NT5C3A
Column: 41398_2024_2959_MOESM5_ESM.xlsx-Females_MDDvsHR-List_of_399_DEGs_in_females_MDD_vs_females_HR_FC_1_2_p-value_0_05

Genes (469): BBS7, VNN1, PTX4, FLVCR1, KDM8, WDFY3, MARCKS, FGFBP2, LOC400499, PTPN20, CDK15, DHCR24, ZACN, BORCS8-MEF2B, CDH4, RUMY3, TMEM92, DNA2, ZCCHC2, C1R, BFSP1, LOC102724428, NPTXR, CTTNBP2, AIF1L, MTSS1, AKR1E2, CYTL1, PLGLB1, SESN3, RBFOX2, PRSS57, ICAM4, FNIP1, SIGLEC5, TNFAIP6, DPPA4, ANKRD31, DZIP1L, TTN, FZD5, MICAL3, PLSCR4, DCAF4L1, B4GALT5, RP1L1, TENM4, LOXL2, PCDH9, PPP1R13L, EML5, B9D2, COBLL1, GNAQ, H2AC8, CSF2RB, TBC1D3H, HPSE, INAVA, TAF1A, IL1B, ADM, EBPL, BDH2, LCA5, ADGRA3, B4GALNT4, PMM2, ZNF124, CXCR2, KIF7, CCDC42, GABRR2, KHDRBS3, CA12, PRSS23, FRAT2, SHANK2, EVPL, VSIG8, PRRG2, TCL1A, CERS3, CPNE2, ACKR2, GPR20, DNAH17, SLC9A8, NUAK1, RNASET2, FAM174B, EEF1AKMT3, SLFN13, LSMEM1, SCHIP1, S1PR3, ZNF107, ARVCF, C1orf74, NFIL3, HCAR2, INAFM1, KNDC1, SUV39H2, GPR27, RASL10A, LIMCH1, GNG5, ANKRD63, ZNF320, CXCR1, B3GNT7, CASQ1, PRICKLE1, FBLN1, NCAM1, GPRC5C, PEAK3, NCS1, LPAR2, HOXA7, MFSD6L, ANKRD53, TJP1, PPP2R5A, EDA, CDKN1C, GRIP1, FCRLA, CFAP45, DISP1, ENC1, SLC2A12, ZNF567, EAF2, BNC2, NRCAM, SCARF1, FAM8A1, ADRA1B, SFRP2, TMC4, MTCL1, ACSL6, HBG2, PLAU, SOBP, TUBB3, MAPDA, HPN, ALPK1, DRC3, GBP6, CXCL16, SEMG1, BMP6, CSMD1, ST8SIA6, DTX1, B3GAT1, IGSF3, ARHGEF28, SIPA1L2, MTMR8, FAM131B, RET, CBLN2, LYG1, HOMER1, DLG5, CFAP46, SCGB3A1, CATSPERE, IMPA2, PTCH1, OR2A7, KCNJ15, HCAR3, ZNF670, STRBP, MANSC1, RSPH9, FFAR2, ZCCHC18, UGGT2, COL18A1, TFAP2E, GOLGA8R, NR4A1, PALS2, CLDN9, NET1, INSL3, RASIP1, DPF3, PTPRK, ZNF565, TMEM140, CLEC1A, CDHR1, FGF9, USP51, ZNF69, KIR3DL2, SERPINA1, IL1RN, TRPM6, LAMC1, SPESP1, C4orf50, PLEKHS1, TGFB2, NFYB, MOSPD2, MYO6, LINGO2, PTGFRN, DMRTC1, FCGR2A, ZNF365, BLTP3B, PLPP2, RICTOR, ZC3H8, ADD2, MACROD2, MAEL, TMEM108, MCF2L, TMEM200B, HSPA6, GBGT1, H2BC8, PRSS50, SLC44A5, SV2A, SFTPB, TXNDC2, ITM2B, KLRC2, GRIN3B, STAC2, TREM1, COL4A2, MX2, DRAM1, TRIP6, SRCIN1, ASPRV1, DEGS2, TBC1D3, FGFR4, FAM241A, GOLGA8Q, CITED4, IL3RA, TEDC2, SMIM24, HTR2B, CORO7-PAM16, CPPED1, DNAH12, TFCP2L1, ARHGAP26, PROM2, SEMA4G, RPE, EFHD1, PDGFRB, OXTR, FHAD1, CIART, TACSTD2, HPCA, HCN4, ITGA7, KATNBL1, RRP12, KLHL3, PRR29, CTSW, FEZ1, DCLK1, DNAH7, BACH1, CBX8, LOC102724594, MMEL1, CCNA1, KLRC4, GABRD, LRP5, BCAR3, RAB38, BEX2, ADGRL3, JAG2, ADAMTS6, FBXO4, SARDH, GGT1, IQCN, MYH10, OTUD3, MYH15, C10orf105, LRRC63, PSRC1, SNX32, PIM3, RAB30, ST8SIA4, B4GALT7, GABRA5, ERBB2, ALPK3, PAK6, TM4SF19, PPP2R2C, KIF4A, ATP8B4, IQUB, SLC19A1, SERF1A, OPCML, LRG1, PDE7B, LIMK2, COL16A1, AIFM3, NHLH1, ZNF599, H2BC4, RALYL, P3H2, GCM1, ZFP2, LILRA2, KIAA0319, GHRL, RGS9, FAM222A, ACOX1, GK, PMFBP1, HOXA1, PLS3, U2AF1, SFN, CPT1B, BCAM, SLC22A4, OSCP1, ANKRD26, TXNRD3, CDC25C, RPL9, ESR1, SECTM1, MORN3, MCUR1, TMEM132A, CETN3, ERICH1, BCL6B, TMPRSS13, TGFBR3L, SLC16A11, HSPA1B, FAM110C, RBM41, ARHGAP32, C5orf34, TBC1D3G, ARL11, TMC2, ZNF883, DCAF10, CRABP2, FBXL5, ZNRF3, SIPA1L3, ADGRF3, CEP19, TMA16, UBE2D1, KRT79, PICALM, KIF26A, SERPINE2, PIGB, PNMA6A, CEP63, SMIM10L2B, WWTR1, INHBA, FUT7, TTLL10, UNC5B, TAFA2, CNN3, GLS2, ITGAV, SHC4, CYB5R2, FTH1, PRRG4, MAP2, ZMYND12, MCTP2, ARL16, FAM153A, IGSF6, MYD88, ZIK1, ITGA9, MRAS, TLR2, IFI16, CBS, SLC9A7, CPD, ACACB, CBR3, ADCY10, ADCY2, TMEM38B, DNAH11, TMSB15B, ZNF570, GLIPR1L2, KCNQ5, SMAD1, CLEC18B, FANCM, SIRPA, H2BC21, REM2, SH3GLB1, SYBU, ABCB1, SHF, GPR153, AVIL, TMEM126A, TM4SF1, BEND5, DNAAF3, CCL22, C4BPA, CTBS, TTLL4, CENPH, NTRK2, H2BC17, SLC5A10, APOBEC3A, AP5B1, TCEA3, MGAM2, MYO1A, APBB1IP, VSTM2B, KCNA2, CCR9, PTPRG, CEP126, RHOB, ACSL1
Column: 41398_2024_2959_MOESM5_ESM.xlsx-Females_MDDvsLR-List_of_471_DEGs_in_females_MDD_vs_females_LR_FC_1_2_p-value_0_05

Genes (502): CARM1, ESRRB, GIPR, LGALS3, GSPT1, NT5M, HEMGN, TECPR2, FAAH, TMC4, CXCL6, TREML1, USB1, CYP24A1, TXNDC5, MAP3K20, ALDH1A2, AKR1C3, CR1, TNS2, GLCCI1, DCAF12, ATP6V0C, NDUFAF5, MEIS1, A3GALT2, MYO10, CAV2, FHIP1A, ABCC11, CASP4, DDX11, FGFR2, HMGN5, MIMS2, CSDC2, RHEX, BHLHA15, RGL3, TDRD9, NDFIP2, TSKS, FECH, CRIP2, BPGM, IMPACT, GAREM2, MYOM2, SELENBP1, NPB, TRIM36, C9orf78, GYPA, HLA-DRB5, RBM38, ADORA3, ARL6IP6, ANKRD9, SRRD, FRRS1, ZDHHC19, HBM, MINDY4, CDC34, KCNN3, CLEC2L, SPNS3, FCGR3A, CD55, GLRX5, CLEC9A, BTF3, CACNG8, PMP22, CUL9, ITGA3, USP6, SIPA1L2, TNR, ZNF695, CDHR3, RAB44, DDIT4, BBOF1, UBXN6, ABCB9, MZB1, AIF1L, MCEMP1, SPTA1, CARD16, IGF1, CISH, SERPINC1, BLVRA, SLC9A8, SHKBP1, TREM1, RAB13, ZC2HC1A, ANKH, AIF1, IFIT1B, TBC1D3K, NOTCH2NLB, NLRP3, LGALS9B, FOXI1, GABRR2, SLC2A1, TBC1D8, LMNB1, GPR146, PLOD1, TMEM132C, MARCO, EPB42, RNF208, GP1BB, CCDC40, AGBL2, SLC2A3, IDO1, CD200R1, MYCT1, REXO5, CFD, TMOD1, HRH4, CEBPE, TRPC6, TRPV3, SMIM34, SMCO4, TAGLN, RNF10, PROK2, LILRA5, SRGAP3, OR2W3, ABCB10, ING2, DISP2, MTAP, PIPOX, FZD7, CYSLTR2, EPN2, ME1, CLU, SLC4A1, PRUNE2, SRPX, NHSL1, TENT5B, PIK3R6, MSH5, BMPR1A, SLC16A10, SLC6A4, CCDC71L, DNAH11, ZCCHC18, SOX5, TOGARAM1, ST3GAL4, ALPK3, IL33R, CDNF, IGLL5, DTL, FCER1G, SUSD5, CASP1, F13A1, SLC25A37, ZNF674, ARHGEF39, ZNF480, CDR2L, TNS1, NFIX, AKAP12, NID1, HSD17B6, FAM187A, IL5RA, LILRB4, TMEM200A, ZDHHC1, CCL23, S100A11, TGM2, KEL, HAUS5, TMEM119, P4HA2, PTGES3L, NLRC4, DHRS13, CSRNP1, KRT1, LRTOMT, GMPR, PPIAL4C, EGR3, STRADB, LRRC49, KLF1, TRIM58, BUB1B, ZNF726, PROCA1, HBD, TTC9, CIRSR, TMT1B, BSG, LYPD3, ACHE, KLHL3, NME7, CHD5, TMC5, SNX8, ALOX15B, HSF2BP, HBG1, GYPC, ZACN, C3, PAPLN, SLC41A2, ATP2A1, MUC12, SLC6A8, TSPAN5, PFKFB3, NT5DC2, SLC16A14, VTN, ZNF385C, KRT73, CD177, SDC2, CENPU, TMEM272, POLR3G, ZNF502, KIF3A, TSPO2, SDSL, PRSS33, PLEKHA7, SYCP3, MEST, ASB2, SDC1, YBX3, IL36A, ERLN, FBN1, PRELID2, UNC5B, POMT2, ADM, ERG, NOTCH2NLC, GOLGA8K, IL27, PRSS41, CD24, ADCY10, HAGH, BCL2L1, DLEU7, B4GALT5, IL34, ESPN, SIAH2, MT-ND6, ITM2C, DSG3, SIGLEC11, LIMCH1, ACSM1, TMEM108, SAMD14, VIL1, CCDC154, RILP, EPB41L4B, EPHB2, RRP12, ITGA8, CACNB4, FKBP8, PPP1R14C, TBC1D3, NOTCH4, ZNF708, C1orf198, LGALS12, TAS2R14, ABCC1, UTS2, GGN, TDRD12, SCGB3A1, SPTB, SPMIP5, TAL1, ASTL, MPP1, ACOT11, SRGAP1, RHOBTB3, FTH1, SPARC, AIM2, HYAL3, GSTM2, SECTM1, JAKMIP3, CDK15, KCTD3, NUDT17, DRC8, SLC6A9, LILRB2, CEBPB, IFI27, CCND1, SLC29A1, GALK1, LNPK, IL11RA, WASF3, L2HGDH, STK32B, RAP1GAP, ARPIN, RPH3A, NID2, SEMA6C, ANXA3, BUB1, SPATC1, PNMA6A, MFN2, HBQ1, ZNF596, SNCA, GAS7, CYP4F12, P2RY2, TBC1D24, HFE, KLHL14, ASCC2, IL18RAP, CCL3L1, PF4V1, MROH7, CHPF, HSPA12A, SH2D4B, RAMP3, MYL9, TMEM255B, SLC25A39, ACSF2, SLC6A19, ZNF521, KIR2DL3, PTPN14, GBGT1, EMC3, ZMAT2, ZC3H12C, AJAP1, IL4R, ZBTB16, CACNA1E, PCDHGC4, CCR9, KIR2DL4, PTGDR2, ALOX15, GFUS, ITGB4, B4GALT7, ADIPOR1, HIBCH, SEMA4A, PARPBP, ITGB8, RYK, CCDC141, CLEC4D, DMTN, BEGAIN, FKBP5, CERS3, MED12L, CPAMD8, SHROOM4, KIF26A, GPHN, RTN2, GYPB, SOCS3, ESCO2, ANO9, SACK1A, TBC1D3G, SIGLEC8, LIMS2, RUNDC3A, TP73, CABP5, PLEK2, PKP3, KREMEN1, KIF15, LAPTM4B, CASP5, ZNF704, LRRC37A2, DECR2, COX6B2, MYO16, EMID1, RAG1, USP53, IL12RB2, ITGA2B, PARP11, AHSP, SEM1, ODAD4, ZMYND15, GRINA, RPL36AL, PRH1, MINAR1, MAP7, PRICKLE2, PLAAT5, BTNL3, CA1, ST6GALNAC4, CCN3, DNAJC28, ALPL, ARMCX4, ZNF391, DET1, TUBB6, MXI1, CRAT, CHST10, TACSTD2, C4A, SIRPD, RGS6, CRACD, SEMA7A, ACE, ESPNL, S100A12, TRMT9B, CXCL16, CAV1, SIDT2, GALNT14, ALAS2, OLIG2, DEPDC1, SLC24A4, NME1-NME2, SPOCD1, MYO7B, AXIN2, CST7, DHRS12, OLFML2B, MYBPH, PRDX6, SMPD3, CYSTM1, SLC18A2, PDK1, KANK2, IGF2BP2, OSM, COL4A1, CDKN1A, PRSS27, HEPACAM2, HDC, CRYM
Column: 41398_2024_2959_MOESM5_ESM.xlsx-Females_HRvsLR-List_of_504_DEGs_in_females_HR_vs_females_LR_FC_1_2_p-value_0_05

Genes (310): MXRA8, C3orf52, SLC5A11, ATP1A3, TMEM256, PPP1R13L, CDC20, KLK1, TMEM255A, ARHGEF25, EHD3, TPPP3, DNAJC16, NUGGC, ARRDC4, CD34, NRIP3, CNNM1, SLC7A3, FHIP2A, PFDN4, KCNMA1, SHD, QRICH2, MATN1, MYO1B, LRFN3, PRR15, KIF24, MMD, LRRTM3, PKP3, KIFC1, ABCB6, HOXA7, GALNT9, PNMA8B, PDZD2, PDGFB, CEMP1, KIF11, IQCK, RECQL4, IGSF9B, EPHB1, ZNF177, MYO1D, NAP1L3, UNC13B, SH3PXD2A, RYR1, LRP6, NCOA7, ZNF528, ANKRD18A, P2RX1, SDC1, POLQ, KCNE5, PRG4, POLN, DRC1, ADAM22, SIGLEC11, RHCE, ESPL1, UST, TENT5C, UPK3B, ZDHHC21, NFILZ, SFTPD, CDC42BPB, LEKR1, COL5A3, ROBO1, DNAH17, CHPF, ANGPTL6, COCH, FBXO22, SERPINE1, POU2F3, NAAA, BAMBI, GTSE1, DNAH11, MISP3, ELL2, TERT, AOPEP, POU5F2, MAGI2, POC1B-GALNT4, PKMYT1, SEMA3G, H4C15, TXNDC5, TBC1D3, NECAB1, SLC71A2, CHST6, PLG, ALG10, CERCAM, VWA7, ASIC2, STXBP6, SEZ6L, SUSD4, CYP26B1, B9D1, DRC3, AURKB, CHRFAM7A, KIF18B, LHFPL5, ANKUB1, PNMA8A, NOTCH2NLA, TRNP1, ADHFE1, TBC1D8B, GEMIN2, ICA1, GPRC5D, IGSF11, TRIM73, ARL13B, MZB1, ADAMTS2, DAAM1, FAM20C, C1QC, ACOT13, TBC1D3H, CD177, TAC3, BCL2L14, LOXHD1, KLHL41, BMAL2, LZTS1, BMP6, FRMD3, BHLHA15, TPX2, PLXDC1, SLITRK3, PLLP, RGS16, NPC1L1, MIXL1, ARL17A, PCDHGA6, GPT2, EPB41L1, PLGLB2, SPTSSB, ZNF704, PHYHD1, SLC13A4, CHURC1-FNTB, PLIN1, EME1, KIAA1549, ADGRD1, FAM187A, OR7D2, HEY1, GTPBP10, NKAIN2, GLI3, COL4A4, LPL, ZSCAN23, RRM2, SYPL2, CENPF, ATP2C2, VANGL2, GARNL3, PTP4A1, HACD1, PASK, GSTM5, TRIP10, HBZ, KNL1, NLGN4Y, SH3PXD2B, GSTT2B, NPIPB2, FFAR3, NTN5, ZC3H12B, LSAMP, NPIPB13, ZP3, TK1, TLCD1, NT5C3B, ORC1, TMEM182, ZNF107, PSPH, DNAH2, CEMIP, SLC33A1, PGLYRP2, LIN7B, DCST2, PI4K2B, PTPRN, ABCA6, DCN, ZDHHC11B, BUB1, SCHIP1, KIF4A, HDIP1, PRR36, GLDC, GAS1, CCDC171, NACAD, RPS28, CDHR5, SMIM13, CDC25A, NIPSNAP3B, CSPP1, VWDE, RIPOR3, CD38, SLC6A20, CBLN2, PLS3, TNS2, MICALL2, ERCC6L, ASNS, TBC1D3G, DERL3, TSSK6, ALDH7A1, SKA3, AMOTL1, BICC1, LILRB1, ATPSCKMT, ADARB2, TTBK1, ADGRA3, ADM, TGIF2-RAB5IF, CUX2, SFRP5, UHRF1, BCAR3, SERF1A, TOGARAM1, WDR27, BMP8A, C16orf46, CFAP44, PPM1J, ARL6, C4BPA, ZNF391, RAP1GAP, CRTAM, PLA2G2D, RAB3IP, DGKI, SHC3, A3GALT2, HTR3B, ARHGAP23, SLC44A1, ULK4, PADI6, UAP1, POPDC2, PSMB11, ASPM, COLEC12, CDCP1, ITGA8, PLK1, FOLR3, FER, COL1A2, HDGFL3, FKBP11, MAP3K7CL, KANK2, MEIKIN, BTBD19, EPHX2, HEATR5A, SUMO4, CLSPN, ATG9B, RPS15A, KCNK1, RSPH9, ITM2A, SLC1A4, KRTCAP3
Column: 41398_2024_2959_MOESM5_ESM.xlsx-Males_MDDvsHR-List_of_310_DEGs_in_males_MDD_vs_males_HR_FC_1_2_p-value_0_05

Genes (377): NLGN4Y, SIGLEC11, CNN3, RASSF6, EIF5A2, DTL, COCH, MPO, ROBO1, INSYN2A, ASB9, FEZF2, ESRRB, LARS2, PCGF5, SHLD1, SUSD4, ARHGAP23, GPRC5D, PRR36, DERL3, TTC24, ANKRD36, IRF4, KIF4A, GARNL3, MYO1A, MISO1, NRXN2, CEACAM6, CEP128, TP63, KCND3, SRGAP1, DBN1, ITGA8, SDC2, UHRF1, CCDC68, B3GNT5, ST18, SFRP5, GAREM1, KIRREL3, EIF2S3B, TP73, TFR2, ANKRD37, REEP3, AFDN, GYPE, TNFRSF13B, LTF, SEC22A, ASAH2B, DSC2, PLA2G12A, KIF26B, ARRDC4, BUB1B, PTPRS, PKMYT1, MYO1D, ESPL1, CYP26B1, CDO1, NRCAM, TMEM128, PRUNE2, TNR, IGF1, GLP1R, STARD13, SLC7A9, PNPLA4, PIF1, SH2D5, TREML4, CFAP46, CDC6, FOXH1, PRR15, E2F8, EOGT, SPATA1, APBA1, HASPIN, KNL1, ADGRG6, INSYN2B, GCNT1, NUAK1, MYH10, JAG1, AMPD1, PKIA, SLC22A5, ALG14, C9orf152, TXLNB, TERT, SPATA6, ZDHHC11B, JCHAIN, RALYL, CHRNE, MAP3K7CL, CENPE, GPRASP2, CD209, ALDH1A2, IFITM3, MEDAG, PALLD, GINS2, SGPP2, GCAT, CUX2, NT5DC2, PTGES, FGGY, PPP2R3A, NECTIN2, DCHS2, ARPIN-AP3S2, IGLL5, PALM2AKAP2, HP, SESTD1, KHDRBS2, BHLHA15, FNDC5, SDS, FAM149A, FOLR3, PHYHD1, NBPF1, UBE2C, HBZ, FANCI, BMP8B, CEP83, GRAPL, HSP90B1, CEACAM8, ZYG11A, ARHGAP42, E2F7, LGALS4, LCN2, CDK1, RPS28, RGS13, RGS16, CD38, SSC4D, SLC44A1, SLC1A4, OLFM4, PAQR5, SCUBE2, TTF2, LIPH, RIBC1, CD80, ABCA6, HPDL, TG, ZNF521, KIF24, FSCN2, SSPN, CTNNA2, OLFM2, BTN1A1, DEFA4, DEPDC1, MXRA8, E2F2, TBC1D3, PLS3, GRIK5, PNMA8B, PLVAP, MET, ANK2, ELANE, SLC4A5, HBA1, CACHD1, KIAA0319, HTRA3, SLC28A3, H4C4, FAM184A, LIAT1, ABCA13, GPD1, TENT5C, SPRED1, MIXL1, CKAP2L, TRIM36, KIF11, FBLN2, BMP8A, KIF5A, MMP8, RIPOR3, APOBEC3B, ZFHX3, SOX8, CHPF, NOTCH2NLA, ZWINT, SLC2A5, ADARB2, TSPO2, SIRT4, FAAH, RETN, TTC39A, PRKD1, CBLN2, MTUS2, CCNA2, PRIMPOL, CRHBP, EPB41L1, COL4A4, CENPM, WASF1, CCDC88A, BMP6, RNASE2, CAPS2, B4GALT6, DZIP1L, TRIM74, TMEM231, MAGI2, TACSTD2, ELL2, LMCD1, DLG5, NRIP3, CCNB1, PARM1, PLIN1, GTSE1, CCDC171, SLC6A20, TXNDC5, TPX2, KCNQ2, TKTL1, SLC44A5, DENND5B, CARMIL1, DAAM1, ZNF474, PRSS8, ILDR2, MAGI1, PERP, RNF43, ZNF714, MZB1, CLEC4C, SHISA3, TTLL10, TROAP, NUGGC, SAPCD1, GSTA1, DCN, FAM174B, EYA2, DST, RBFOX2, CTAGE8, WDR27, PDPR, CLEC11A, FAAP24, ZNF177, GLDC, DEFA1, GPLD1, VAT1L, KCNN3, LGALSL, POLN, CCDC170, ATP1A2, ST8SIA1, NRG1, PLAAT2, SDC1, PDE9A, TNK1, PDIA4, VEGFC, ASPM, MMEL1, LOC112267968, MAD1L1, GRM7, KIF14, PLK1, PPARG, CAV2, CLSPN, IL18RAP, KLF5, SMIM10, ELF3, BRCA1, CDC25A, DNAH17, EFCAB7, MCUR1, FZD7, WHRN, DPP6, RNF112, CDC20, IMMP2L, CPS1, NOTCH3, ZBED6, COQ3, PPIAL4E, GGH, CHIT1, YEATS4, FAR2, AURKB, CD1A, LPL, STXBP4, PRTFDC1, DSG2, SLC16A11, MEIS3, NOXRED1, TLN2, CERS3, TTC23L, SPTSSB, ABCG2, CTRC, AZU1, PPFIA3, LRRC36, KCNJ10, CHAD, ZNF501, KIFC1, RHOD, CRISP3, PLAGL1, PDZD7, KCNJ3, CDCA3, TNFRSF17, ZNF324B, ATG9B, TLDC2, AP3B2, ZRANB3, PLTP, CD248, ZNF835, COLEC12, TUBB2A, PPARGC1A
Column: 41398_2024_2959_MOESM5_ESM.xlsx-Males_MDDvsLR-List_of_377_DEGs_in_males_MDD_vs_males_LR_FC_1_2_p-value_0_05

Genes (357): EML6, RAB40B, C1orf54, ZNF599, DLGAP2, TMEM200B, SNX8, TRIM72, FCER1G, NOTCH2NLB, STKLD1, MATCAP1, KRT73, DCLK2, WDPCP, DRC4, TRIM36, RPAP3, PI4K2B, PKIB, SOX6, TBC1D3K, GPLD1, ATP5PF, RAB11FIP2, CHRNA5, MTARC2, CATSPERH, SYNGR1, MTIF3, DBI, TMEM132B, NR2F2, LGI3, FBXO36, TMEM237, CERKL, PSMC2, PIWIL4, VRK1, GIMAP7, FAM221A, KANK1, DEMA1, AS3MT, TMEM191B, VNN1, USP45, IL31RA, PRKCI, MYRF, KIAA1614, TSLIG1, PCDHA6, LONRF2, HPSE2, TTC39A, GCNT4, AJUBA, PIF1, CWC15, FAM184B, CEP192, CLU, NKD1, SULT1A4, UCN, UFC1, ALDH1A2, PPL, PLCD3, ESRP2, SARNP, EHF, STAP1, CCR9, CTAGE8, PIN4, CPEB2, RAD51AP1, P2RX1, SAMD13, CAVIN4, ETNK1, NAA16, SCAPER, KLHL17, HSPA13, EVA1A, ZNF205, EREG, HEATR5A, ZC3H6, FOXN2, TLDC2, CA12, CCDC170, KRT8, PPIG, UPF3B, NKAPL, STAC, RPRM, SNRPD1, SPATA21, ALG14, FAM169A, ZDHHC17, IL12A, TOGARAM1, C4A, PTTG2, TMEM144, RCN3, RGS5, SOX5, ZMAT2, HKDC1, ENPP4, DMC1, CPXM1, CFAP97D2, TMEM67, SLC30A4, LRRC69, MTCL1, TIPIN, ABCA6, ECT2, TMSB10, RPL22, MIX23, CLDN12, IL15, LRRC37A2, GINS2, ZNF660, TTC23, PSMA3, ADAMTS10, SNX32, DGKQ, MT-ND6, SLC25A29, MRPL39, CWC27, VAMP1, SPTBN5, NKIRAS1, SH3RF2, GOLGA8H, HS3ST1, ZNF850, HOXA3, FCGR1A, OSBPL5, TGFBR3, TP53I13, OPHN1, KBTBD8, SEMA6C, H1-2, ENY2, CASP1, FZD6, SERPINB10, TRPC1, DNM3, C6orf52, CCDC14, PTGR2, COL6A2, TBCA, SEM1, NDUFA1, PBDC1, NINL, SHISA7, FABP5, SMIM13, KCNH2, ARVCF, TET1, ATP5ME, RPL36A, PFDN2, ZBTB41, RNLS, CTRC, MRPL51, SNX16, CHD5, ADCK5, MTUS2, KCNK17, SLC19A2, KCNQ2, PKN2, IKZF2, LRRC37A, ATP5PO, REELD1, KLHL41, MTHFD1L, RPL36AL, ARHGAP5, GEMIN6, CHDH, NECTIN2, TBC1D3, OR6N1, THYN1, LRRC24, SLC28A2, PLEKHA6, PTGDS, DUSP19, ZACN, KRT72, ATP6V1C2, PTK2, B4GALNT3, SHPRH, C2orf81, LIAT1, RIMBP3C, CD151, OR4D1, CDH5, LLPH, ZNF331, TENM1, MEX3B, ATP5PB, UST, EMC2, GGT5, WDR17, CFAP418, APOL4, SLC6A13, SNCAIP, TYW1B, RNASE6, RAPGEF3, FAM81B, VPS13A, RGS8, IRAK1BP1, AP1M2, FIGNL2, ASCL5, PRICKLE1, CXCL8, PUM3, DUOX2, RPS23, PRIMPOL, ZNF600, AMH, MN1, BRMS1L, VWA5B2, THG1L, DCBLD2, COX17, MMP24, TMEM198, PTGR1, ENGASE, MIER3, HES6, CFAP73, ELAPOR2, UQCRB, TRUB1, LARP7, RPL26, RBM8A, NMRK1, DENND1B, MYSM1, SLC4A7, MAP3K21, GLB1L, CIRSR, IQGAP3, MANEA, ITGAV, MGAT4C, CYP21A2, PROX1, SLC26A1, ZNF20, IL20RB, PHAX, RAVER2, PDIK1L, OSBPL8, RP1L1, KLRC1, CROT, LAIR2, SLC4A10, POU2F3, TMX3, NUTM2E, CCDC30, HSD17B14, CPA3, TCF19, PSD3, ZNF714, TBC1D3E, ARMCX4, CHRNA4, DOC2B, ZNF565, CFDP1, MIB1, CARNMT1, SLC4A4, TLN2, CARD16, KCND2, DCC, LRRN1, LAMB2, STARD4, PGM2L1, HSF4, MINDY4, ZNF492, SCN5A, AIF1, GOLGA6L4, CLEC1B, SRP14, AIMP1, CCDC110, B3GAT2, SYCE1, IGSF9B, RPL36A-HNRNPH2, SLC12A1, EPHA4, LTK, NDUFS5, RAP2A, CADM2, TMTC4, PACRGL, GMFB, APOBEC3H, FASTKD1, MRPL47, AGT
Column: 41398_2024_2959_MOESM5_ESM.xlsx-Males_HRvsLR-List_of_359_DEGS_in_males_HR_vs_males_LR_FC_1_2_p-value_0_05

Paper: PMC11144232
